Paper: PMC13569704
Gene lists read by software from the paper's tables and supplementary files (Rummagene). Names were converted to human gene symbols, whatever the organism studied; row order is not kept.

Column: ALL-81-3345-s001.docx-18-Gene_Name
Genes (37): ALDH5A1 ATF3 AURKA CCL26 CD1B CD1C CD1E CD209 CEACAM3 CLC CLEC10A CMYA5 CST1 DGAT2 DPP4 F13A1 HAS3 IGFBP5 IL33R MMP12 NOS2 NTRK2 P2RY1 P2RY14 P2RY6 PDCD1LG2 RAB44 RNF103-CHMP3 S100A8 SERPINB10 SLC26A4 SLC9A3 SOCS1 TAFA2 TMC5 TPSB2 TREM2

Column: ALL-81-3345-s002.xlsx-de_il22_only-Gene
Genes (197): AADAC AANAT ABHD8 ABO ACBD5 AGFG2 ALAS1 ANAPC7 ANKRD2 ANO1 AREL1 ASGR2 ATP2A2 C1orf210 C2CD4A C5AR2 C6orf132 CACNA1H CAMK2A CAP1 CASP4 CCL4 CD274 CD276 CD6 CDC6 CHAD CHRDL2 CITED4 CKAP4 CLIC3 CNKSR1 CNOT9 COXFA4L3 CRNN CUL1 CXCL16 CXCR2 CYBA CYFIP1 CYLD CYP2W1 CYP3A4 DCTD DHRS7B DLGAP4 EBI3 EGF EIF4A3 ENKUR EPHB6 ETHE1 EVA1C FBLIM1 FBXO46 FFAR2 FOXM1 FOXN3 FUT2 GNA15 GPR68 GPRIN1 HCAR3 HPGD IDH3A IFI27 IL27RA IL36B IL4R IRGQ KCNN3 KCNS3 KLF4 KLHL17 KRT2 KRT73 LCN2 LDHA LDLR LPCAT4 LRG1 LSR LY6G6C LYN MAL MAPK11 MDFI MGAT5B MIGA2 MINK1 MUC15 MUS81 NATD1 NFKB2 NOC3L NOD2 NRP2 ODC1 OTOF P2RX5 PALMD PANX1 PARP1 PFN1 PHGDH PITPNA PLAC1 PLAU PLD2 PML POC1A PRDM4 PRELID1 PSAPL1 PSG7 PTAFR PTPN21 R3HDM4 RAB31 RAP2B RBBP9 RELB RHOG RMI2 RND1 RNF144B RRP1 S100A7A SACK1A SAMD10 SASH1 SBNO2 SCAMP3 SCEL SELE SEMA3E SERPINA1 SERPINA3 SERPINB1 SERPINB3 SFN SH3BGRL2 SHANK1 SHB SHC1 SLC23A2 SLC25A42 SLC26A9 SLC35E1 SLC37A1 SLC44A4 SLC5A6 SLC8B1 SMG9 SMPDL3B SNTB1 SNX10 SNX18 SNX21 SP6 SPECC1 SPINK5 SRMS STAT3 STEAP4 STOM STOX2 STUM STYK1 TCHH TEX264 TINF2 TLE3 TMEM106A TMEM50B TMEM51 TMPRSS11D TMPRSS4 TNFAIP2 TNIP2 TOR4A TRAF3 TRAF4 TRAFD1 TRIM27 TTYH3 TUBA1C TUBB6 TYMP UBR3 USP43 VAPA VSIG10 WDR91 WWC1 ZDHHC14 ZGPAT
